Paper: PMC11252735
Source: Rummagene, which extracts columns of genes from supplementary tables. Genes are given as human symbols even where the study used another organism, and not in the table's order.

Column: pnas.2322917121.sd01.xlsx-Hoja1-Class_IV_signature_of_human_SCLC
Genes (58): INA, ELAVL3, EXTL3, MAPK8IP1, SMAD9, STK32A, EPM2A, LHX2, SEZ6L, CAMK2N2, ATCAY, SNCAIP, SLC7A14, SLC6A20, CELF4, FIMP1, MGAT5B, PHF21B, RXFP3, DGKB, TAGLN3, ST8SIA5, BEX1, SYN1, TMEM151B, XKR7, GRM8, NPAS4, HCN4, TUBA1A, TMEM121B, ZMAT4, ICA1L, GDAP1L1, ZDHHC22, KIAA1549L, RTL5, UNC5A, SLF1, NPPA, MAGED4B, PCSK2, SNAP25, PSIP1, GPRIN1, GNAO1, SLC6A17, CNTLN, GRM2, DCX, SYP, UNC80, KCNC1, OTULINL, SDK2, CADPS, SOX1, SH3GL2
